Paper: PMC10899643
Source: Rummagene, which extracts columns of genes from supplementary tables. Genes are given as human symbols even where the study used another organism, and not in the table's order.

Column: 41467_2024_45802_MOESM4_ESM.xlsx-supplementary_data_6-Human_ortho
Genes (600): MRPL36, PPIF, SYNE1, VAMP8, NDUFS3, VTA1, SSR2, HBP1, EIF4EBP1, ZC3H15, SEC61B, CCT7, EIF3M, UNC13D, MKI67, SNAP23, EIF3I, SPCS1, B3GNT5, TMEM59, RAB3D, DCTN3, AIMP1, TOR4A, SMARCA4, P4HB, SRSF6, HNRNPA1, GYG1, F5, MORF4L1, KDM7A, GNAI2, COX7A2L, CENPC, MRPL11, OSTC, NAP1L1, CORO1A, FEN1, DAD1, MCL1, CDCA7, POLR2L, FNTA, TMCO1, MRPL33, SRGN, NDUFS6, ETFA, UQCRC2, NDUFA2, RTN4, LYN, MTCH2, CCNG1, FTH1, KDM1A, ACTR1A, CHURC1, SLC25A3, NASP, EMC2, MCM2, GMDS, MRPL13, API5, FKBP5, CS, PAG1, SF3A2, SUB1, PHF3, TCOF1, SGTA, LRRC47, SOCS3, NFE2L2, EIF3D, RBBP4, NEDD8, MYH9, C1QBP, TYMS, POMP, MCTS1, SNRPB, KPNB1, MYB, NCAPD2, RBM22, OAZ1, DLST, CCDC25, IGF2BP2, CDK9, CANX, TRAM1, FBXO5, TRAPPC1, SERP1, MRPL20, TXNDC9, ZC3H13, COX7A2, HSPA9, LYRM4, PDHB, PBDC1, CENPA, APMAP, MRPS33, NDUFS4, ABCF2, INSIG1, PFDN4, NDUFS2, COMMD7, CKB, PRKCSH, COMMD9, ARL2, SWT1, CCT3, EIF6, PDIA3, G3BP1, VMA21, SPC24, RNASET2, NDUFB10, SMARCD2, PFN1, BTG2, HMOX1, CDIPT, NPM1, DNPEP, RPA1, CDCA8, AURKB, DTD1, HMGN2, ARPC4, BTF3, PARK7, MRPL54, TMEM14C, DUSP1, NRROS, SUPT16H, MCM4, CEBPB, RANGAP1, AP1M1, CCNI, SMC4, ANP32E, TXN, IMMT, CYB5R3, ABRACL, CTSA, DCK, DEK, ESD, RER1, DCTN2, ALDOA, MAD2L1, CNN2, ATL3, MKNK2, PSMB2, PSMB6, SKAP2, ABCB9, VDAC1, ECHS1, ABCE1, LSM6, ANP32B, RAB11B, PHTF1, ANKRD11, SF3B5, SRP19, SSH2, RPL37A, POLR1D, LASP1, PSMC4, RAD21, CRLF3, DUT, UQCRH, PSMA3, SMC2, PSMD13, MTPN, ILF3, NOP56, ANTXR2, MCM3, TRIOBP, PUF60, RBM8A, FLNA, ACTN1, UBA7, KPNA2, FUCA2, LDHA, KRTCAP2, EMC7, SPCS2, NDUFB5, GOT2, SNRPC, VCP, HSPE1, CSTB, HK2, HEXB, HSPD1, SUSD6, SF3B3, NONO, ATP6AP1, PIK3R1, FAM162A, SEC11A, NDUFS7, PMM2, PGK1, ASCC1, NACA, EHD1, IDH2, TMEM18, PDIA6, NDUFA8, STK17B, PRPF40A, ATP6V0E1, SNRPE, LSM8, TARDBP, MCTP2, EIF4B, CDCA3, ERP44, FERMT3, DPY30, ARRB2, PAK2, LGALS3, KDM6B, CDS2, RAB8B, MRPS31, ZYX, SOD1, LAMTOR3, PLEKHO2, ARPC1B, ATF6, TNIP1, CHMP2A, TACC3, MPC2, EIF3A, MRPL12, COPB1, SEC61G, SUCLG1, LAMTOR2, UQCRFS1, ARPC2, PA2G4, IDH1, KDELR2, PNN, LBR, NDUFV2, MRPS10, EIF2S3, NHERF1, CCT4, MAGT1, EIF3B, DNMT1, ATP6V0D1, HNRNPR, TOP2A, PSMG2, HMGB2, CEP55, PABPN1, NPC2, PSMC5, S1PR4, PSMD3, PHF5A, IFT20, CKS1B, ASPM, ACTR2, RPA3, BLOC1S2, NFYB, TRAPPC2L, MCM6, EFHD2, CHCHD3, PPDPF, PSMC6, TXNIP, PSMA4, RAN, RAB11FIP4, TOMM20, TGFBI, PPP3R1, VPS35, SPNS3, SSR4, PRDX3, COPS2, IER2, LAMTOR4, NCF1, BACH1, PMF1, CCT8, TMEM258, EIF1B, TCP1, HLX, COX6A1, SAP18, RNPS1, RPN1, NDUFA10, ILF2, SPTLC1, LITAF, PSMA1, PCNA, DCUN1D5, AURKA, HCLS1, CBX5, SNRPG, STMN1, TMEM214, ALOX5AP, CYBA, DNAJB11, RAD23B, IL16, EIF3E, NDUFB6, BANF1, GAPDH, SQSTM1, SLIRP, NDUFA12, PRDX1, DNAJC3, MDH2, NDUFA9, ENO1, CHTF8, EIF3K, LPCAT2, DKC1, CDK1, AP2S1, NCAPH, SLC7A11, MRPS15, RGS2, GALM, PARP2, NDUFB7, FKBP3, TCEA1, ELOF1, VDAC2, EIF4H, SMARCE1, PSMB4, FUBP1, HDAC1, UQCRC1, FBL, TMEM39B, KIF23, PDCD10, KHSRP, SPI1, HDLBP, TPRG1L, FARSA, EIF3H, MSN, RWDD1, PSMB7, NSA2, LXN, UQCR10, RNASEH2A, GTF2E2, MRPL57, PSMB10, RRM2, DCTN5, EEF1G, SFT2D1, TSSC4, COTL1, PHAX, IRAK3, UBE2D1, CALR, HSPA5, IFNAR1, RFC2, TMEM167A, CSF3R, NOP2, SUMO1, MANF, LCP1, TNIP2, DLD, DYNLRB1, SERBP1, RRM1, GCLM, PSMA5, ST13, MXD3, EIF3F, SNRPD2, PGLYRP1, SND1, NOP58, BRMS1, GOLM1, ARPC3, EIF1AX, MCM5, COPE, DENR, NDUFC2, SDHC, CYFIP2, SLBP, DBI, NUMA1, ITM2B, PDE4B, BZW1, TMED9, SMAP2, PSMA2, CYC1, HIRIP3, RBX1, OST4, HYPK, ARL6IP1, ORC4, SOCS1, JAK1, SNX5, MICAL1, BCCIP, GLRX5, DNAJC9, NAA10, LMAN2, CHAF1A, SNRPF, ANXA4, LSM7, PSMD7, BTG1, TAF10, PFDN5, POLR2E, CLTA, TMED10, NDUFAF1, NUP62, KNSTRN, CCNG2, PSMD8, NFIL3, CCDC47, SFXN2, UFC1, UFM1, SRSF9, CPSF6, GTPBP4, TMEM256, IL6R, SH3BGRL, UBE2S, COX8A, RHOG, TM7SF3, CCT5, DEF6, GPX4, ATP6V1G1, ARF5, GADD45G, MYO1F, MRPS14, RPSA, CYB5A, NDUFS5, SRSF2, SSR3, ARHGDIA, M6PR, PSME2, AMD1, G6PD, PRR11, CBX3, ALDH6A1, NDUFV1, EEF1B2, TLN1, FAU, RFC4, RRAGA, RPA2, EMC10, MVP, BTK, GSR, NAGA, DDX21, SKA2, LSM3, TPX2, PIN1, SRRT, PRMT1, LIG1, CAPNS1, DDOST, EML2, METAP2, SMS, PRPF39, DLGAP5, TRIB3, NUSAP1, HSP90B1, PSMB1, AKIRIN1, AK2, PPM1G, OSTF1, VPS29, NDUFA11, INPP5B, MKRN1, BUB3, SRI, MXI1, COA6, AGTRAP, ODC1, STK10, RAC2, CBX7, FAM177A1, CREM, ATP6V1H, MOB1A, ANXA3, SRSF11, TRAPPC5, MIDN, PSMC1, DNAJC1, KLF6, PDCD5, RFC3, YBX1, COMMD8, CHKA

Column: 41467_2024_45802_MOESM9_ESM.xlsx-fig8supp_b-gene_sympol
Genes (174): NUMB, RHOQ, SGK1, NINJ1, HIF1A, KLF10, UBE2R2, LGALS2, JARID2, LIPA, BIRC2, DUSP6, IFITM10, CTSS, ARRDC4, PTP4A2, TXNIP, FUOM, SECTM1, IL13RA1, IER5, BHLHE40, TRMT1, MAPK6, FTL, PTP4A1, TMEM219, PRKAG2, ARRDC3, ZFP36L1, HK2, NOTCH2, NFKBIA, RIT1, FCGR2A, BCL2A1, ATP2B1, UBE2D3, EMP3, IFNGR2, CDKN1A, DDIT3, FAM91A1, PELI1, RNF19B, GNA13, ID1, BNIP3L, NLRP3, BCL2L11, IL1B, EP300, PRCP, CPEB4, CLEC4A, RBPJ, IFI30, LGALS3, MAFB, VEGFA, PCBP1, HPSE, ASAH1, EVI2A, ABCA1, RTN1, TMEM127, CTSB, GPX4, DPYSL2, DSE, CEBPB, FOXO3, FCGR1A, ARL4A, ARF6, USP3, CDC42, NAMPT, CRIP1, MGAT1, TLE3, ATP6V1G1, IFI6, GLUL, GRINA, PLIN2, RIOK3, UBA52, CARD19, SERTAD2, MYO9B, SUSD6, PID1, VMP1, KDM6B, VAMP3, CIMAP1B, PFKFB3, SLC30A1, HBEGF, COXFA4L3, THBD, HSD17B11, PICALM, ICAM1, SHTN1, PPT1, CEBPD, LACTB, ZDHHC1, PLEKHB2, ITM2B, HCAR3, TMEM70, ZEB2, CD86, ATP6V1F, SLC6A6, GABARAPL1, IER5L, GAB2, SH2B3, MAP3K2, RAB20, RHOA, PRMT2IP, IRF2BP2, H3-3B, SLC8A1, ZFHX3, DDX3X, RAC1, TNFAIP2, BACH1, GPCPD1, BCL3, CRTAP, RAB1A, UPP1, B3GNT5, CCR1, CYRIA, ZFYVE16, SEC11A, CLEC7A, PEA15, RIPK2, RELT, NPC2, C9orf72, CPVL, CD4, PCBP2, FCGRT, EVI2B, MAP3K8, LCP2, GRB2, RNF145, USP12, CTNNB1, HMOX1, ZNF385A, SH3BP2, PLSCR1, SLC16A6, G0S2, RAP2B, IL10RA, RNF141, EPB41L3, PFDN5, AHR
